Gene lists read by software from the paper's tables and supplementary files (Rummagene). Names were converted to human gene symbols, whatever the organism studied; row order is not kept.

Genes (8): ACAT1, CD36, FASN, GPLD1, GPX4, HMGCR, MBTPS1, SPHK1
Column: jbm-12-e99010049.nxml-Table_3-Target

Paper: PMC11973048
